Paper: PMC12896019
Source: Rummagene, which extracts columns of genes from supplementary tables. Genes are given as human symbols even where the study used another organism, and not in the table's order.

Column: 13075_2026_3744_MOESM1_ESM.xlsx-epi_dmrs-Supplementary_Table_1_Significant_Epithelial_cell_DMRs
Genes (1672): A2ML1 A4GALT AACS ABCB9 ABCC1 ABCC5 ABHD2 ABO ABTB2 ABTB3 ACAP1 ACBD3 ACE ACKR2 ACOT11 ACP7 ACRBP ACSS1 ACTB ACTRT2 ACVR1 ACY3 ADA2 ADAM11 ADAM12 ADAM33 ADAMTS2 ADAMTS3 ADAMTS9 ADARB2 ADAT3 ADCY8 ADCY9 ADGRA3 ADGRB2 ADGRD2 ADGRE5 ADK ADRA1D ADRA2C AFAP1 AFAP1L2 AFF3 AGAP1 AGAP2 AGAP3 AGPAT2 AGPAT3 AGR3 AGT AGTRAP AHDC1 AHR AIP AJAP1 AK1 AKAIN1 AKT1 AKT3 ALAS1 ALDH1A3 ALDH3A1 ALDH3B1 ALDH3B2 ALDH7A1 ALKAL1 ALLC ALS2CL AMBRA1 AMH AMOTL2 ANK1 ANK2 ANKFN1 ANKRD11 ANKRD16 ANKRD28 ANKRD31 ANKS3 ANO1 ANPEP ANXA2 AOPEP AP1M2 AP2S1 AP3S2 APP AQP1 ARAP1 ARFGAP3 ARHGAP1 ARHGAP20 ARHGAP24 ARHGAP25 ARHGAP26 ARHGAP27 ARHGAP39 ARHGAP9 ARHGEF10 ARHGEF10L ARHGEF15 ARHGEF19 ARHGEF2 ARHGEF26 ARHGEF3 ARHGEF4 ARHGEF7 ARID1B ARID3A ARID5A ARID5B ARL15 ARMC9 ARMH3 ARRDC2 ARSG ARVCF ASAP1 ASB2 ASH2L ASPH ASPSCR1 ATCAY ATG16L1 ATOH1 ATOSA ATP10A ATP11A ATP1B2 ATP2A2 ATP2A3 ATP2C2 ATP5MF ATP6V1C2 ATP6V1H ATP8B1 ATP9B ATRIP ATXN7L1 AUH AUTS2 AVP AVPR1A B3GALT5 B3GNT7 B4GALT6 BABAM2 BACE2 BACH2 BAHCC1 BAIAP2 BANP BARX1 BATF BAZ2B BCAR1 BCAR3 BCAT1 BCKDHA BCL11B BCL2L2 BCL6 BCL7A BCL9 BCL9L BEND7 BFSP2 BHLHE23 BHMT2 BIN1 BIN2 BLM BMF BMP4 BMP7 BMPER BOC BOK BOLA2 BRAP BRD1 BRD4 BRD7 BRI3 BRINP1 BRPF1 BTBD10 BTG3 BTG4 C11orf21 C14orf180 C15orf61 C1QL2 C1QTNF1 C1QTNF6 C1orf116 C1orf122 C1orf210 C1orf52 CA12 CA7 CACNA1H CACNA1I CACNA2D4 CACNB4 CACNG8 CADM2 CALCA CALD1 CAMKK2 CAMTA1 CAND1 CANT1 CAPN1 CAPN10 CARD14 CARD8 CASKIN1 CASP8 CASZ1 CATSPERQ CAVIN2 CBFA2T3 CBLN4 CBX2 CBX8 CCDC146 CCDC28B CCDC33 CCDC88B CCDC88C CCDC9B CCN4 CCND1 CCND2 CCNY CCR6 CCR7 CD164L2 CD180 CD19 CD1D CD276 CD34 CD37 CD38 CD59 CD6 CD63 CD74 CD79B CD83 CDC25B CDC42BPB CDC42EP2 CDC7 CDC73 CDCP2 CDH20 CDH23 CDH5 CDH7 CDK6 CDKL1 CDR2 CDX1 CEBPE CELF2 CELF4 CEP170B CEP250 CFAP251 CFAP45 CFDP1 CHD3 CHD5 CHD7 CHD9 CHI3L2 CHLSN CHRAC1 CHST10 CHST12 CHST8 CHSY1 CIAO3 CIDEC CIITA CIT CKAP4 CKB CLDN11 CLDN25 CLDN4 CLEC1A CLEC3B CLIC3 CLMN CLNK CLPTM1L CLXN CMIP CMTM7 CMTR1 CMYA5 CNOT12 CNOT2 CNR2 CNTNAP2 CNTNAP5 COG7 COL11A2 COL18A1 COL23A1 COL25A1 COL26A1 COL27A1 COL4A1 COL5A1 COL6A1 COL6A2 COL6A3 COMT COPG2 CORO1B CORO7 COTL1 CPLX2 CPNE9 CRB1 CRB2 CREB3L2 CREB5 CRIP2 CRTC1 CRYAB CRYL1 CSMD1 CSNK1D CSNK1E CTCFL CTNND1 CTNND2 CTRB1 CTSB CTSE CTSZ CTTN CTTNBP2 CUEDC1 CUX1 CYB561A3 CYB5B CYB5R3 CYBC1 CYFIP2 DAB1 DAB2IP DACT2 DAD1 DAPK2 DBNDD1 DCAF12 DCAKD DCANP1 DCC DCHS1 DCPS DCTN1 DCTN5 DCUN1D2 DDR1 DDX25 DDX59 DEDD2 DEK DENND1A DENND1C DENND2B DENND2D DENND3 DENND5A DENND5B DENND6B DGCR6L DGKA DGKD DGLUCY DHRS12 DHRS3 DHRS7B DICER1 DIO3 DIP2C DLC1 DLG4 DLGAP1 DLK1 DLL4 DLX5 DMPK DMRT2 DMRT3 DMRTA2 DMRTB1 DNAH12 DNAH9 DNAJC17 DNAJC6 DNASE1 DNASE1L2 DNMT3A DOCK1 DOCK2 DOCK9 DOK3 DPEP1 DPP6 DPYSL4 DRD3 DRGX DSC2 DSC3 DSP DTX1 DUS1L DUSP10 DUSP12 DUSP16 DVL1 E2F7 EARS2 EBF4 ECHS1 ECI2 EDIL3 EDN3 EDNRA EEFSEC EEIG1 EEIG2 EGFL7 EGFL8 EGLN3 EHF EIF3H EIF4G1 EIF4G3 EIPR1 ELAC2 ELF5 EMP1 EMP2 EMX2 EN2 ENDOV ENOX1 ENPP3 ENTREP1 EPHA1 EPHA2 EPHA8 EPHB1 EPHB2 EPS8L3 EPSTI1 ERBB2 ERC2 ERF ERGIC1 ERP27 ERVMER34-1 ESR1 ESRP2 ETS1 ETV4 EVA1A EXPH5 F11R F2R FAAH FABP7 FADS3 FAM107A FAM13A FAM13C FAM167A FAM53B FAP FARS2 FAT1 FBLN2 FBRSL1 FBXL7 FBXO39 FCHO1 FCHSD2 FERMT3 FFAR2 FGF1 FGF12 FGF3 FGFRL1 FIGNL2 FLI1 FLII FLNB FLRT2 FLT4 FLVCR2 FMNL1 FMO1 FMO2 FNIP2 FOSL2 FOXD3 FOXI2 FOXK1 FOXK2 FOXL1 FOXN1 FOXN3 FOXO3 FOXP2 FOXP4 FOXQ1 FRG1 FSCN2 FSIP2 FTO FURIN FUT4 FXYD3 GAB1 GABRB3 GABRG2 GABRG3 GALNS GALNT13 GALNT15 GALNT17 GALNT5 GALNT9 GALR1 GALR2 GAREM2 GAS7 GATB GBX2 GCNT2 GDNF GEM GGT1 GIPC1 GLI2 GLRA1 GLRX3 GLT1D1 GNA11 GNA13 GNAI2 GNAZ GNB3 GNMT GP9 GPATCH2L GPD1 GPD1L GPD2 GPR137B GPR139 GPR19 GPR25 GPR26 GPR39 GPR6 GPRC5B GPRIN1 GPT GRAMD1B GRAMD2A GRAMD4 GRB10 GRB2 GRB7 GREB1 GRHL2 GRIA2 GRIK4 GRK5 GRK6 GRM2 GRM7 GSDMC GSN GTF2E1 GUCA1A GUCA2A GULP1 GYPC HABP2 HACL2 HAND2 HAO2 HAS1 HAVCR2 HDAC11 HDAC4 HDAC7 HECA HECW1 HELT HELZ2 HERC3 HEYL HHEX HIP1R HIVEP3 HLX HMBOX1 HMGA2 HMGN1 HMHB1 HNF1B HNRNPUL1 HOXA2 HOXA3 HOXB3 HOXC11 HOXD11 HOXD8 HOXD9 HPS4 HRCT1 HS1BP3 HS3ST2 HS6ST3 HSBP1 HSBP1L1 HSP90AA1 HSPA4L HSPB1 HSPB2 HSPB6 HTR1A HTR3A HTT HUNK ICAM3 ID2 ID4 IFFO1 IFT81 IGF2BP1 IGF2BP2 IGFALS IGFBP2 IGFL4 IGFLR1 IGLL1 IGLON5 IGSF5 IGSF9 IL1A IL1R2 IL20RA IL20RB IL21 IL22RA1 IL27 IL34 IL36R IL6R INF2 INPP5A INPP5J INPPL1 INS-IGF2 INSIG1 INSR INSYN2A INTS1 IQCN IQSEC1 IRF2 IRF5 IRF8 IRS2 IRX1 IRX2 IRX4 IRX5 ITCH ITGA6 ITGA9 ITM2C ITPR1 ITPR2 JAG2 JAK1 JAK3 JARID2 JAZF1 JCAD JDP2 JUP KALRN KANK2 KANSL3 KAT2A KAT6A KAT8 KATNAL1 KAZN KBTBD11 KCNA4 KCNA7 KCNAB2 KCNB1 KCNE4 KCNH7 KCNIP3 KCNIP4 KCNK1 KCNQ1 KCNQ2 KCNQ4 KCTD1 KCTD10 KDM2A KDM4C KDM8 KHDRBS3 KIF12 KIF13A KIF16B KLF13 KLF15 KLF4 KLF7 KLHDC4 KLHL2 KLHL26 KLHL35 KLHL6 KMT5C KNDC1 KPTN KRT3 KSR1 KYNU L3MBTL4 LAG3 LAMA5 LAMB2 LANCL2 LARGE2 LARP1 LAX1 LBH LCN2 LCP2 LDLR LENG8 LFNG LGALS12 LGALS3 LGMN LHPP LHX2 LIMCH1 LIMK1 LIMK2 LIMS1 LIPA LIPE LMAN1L LMNTD1 LMO7 LMTK2 LMX1A LMX1B LOXL3 LPCAT1 LPIN3 LPL LRAT LRATD1 LRATD2 LRFN1 LRIG1 LRP1 LRP5 LRP8 LRRC1 LRRC28 LRRC32 LRRC73 LRRC8A LRRC8C LRRFIP1 LRRK1 LRRTM1 LSP1 LSR LTBP1 LTBR LUZP2 LY6G6D LY75-CD302 LY9 LYPD3 LYPD6 LYSMD1 LYST MACF1 MACROH2A1 MAD1L1 MAF MAFK MAG MAGI1 MAML3 MAMSTR MAN1C1 MAN2B1 MANBA MAP1B MAP2K6 MAP3K8 MAP4K1 MAP4K3 MAP4K4 MAP6 MAPK8IP3 MARCHF1 MARCHF11 MARCHF3 MARCKS MAST4 MBNL1 MBP MC2R MCM3AP MCM5 MCTP2 MEAK7 MED13L MED24 MED26 MEF2C MEF2D MEGF10 MEIOB MEIS1 METTL9 MFRP MFSD1 MFSD6 MGAT1 MGAT4B MGLL MGMT MICAL1 MIDEAS MIPOL1 MKKS MKNK2 MKRN3 MLC1 MLIP MLLT1 MLPH MMP14 MMP15 MNT MPPED1 MPPED2 MRPL14 MRPS18A MSRB2 MSX2 MTA1 MTA2 MTERF1 MTFR1L MTHFD1L MTHFSD MTMR11 MTNR1A MTSS1 MTSS2 MVP MX1 MYEOV MYH14 MYL5 MYLK MYO1B MYO1F MYO3A MYO5B MYO5C MYO7A MYO9B MYOD1 MYOM1 MYOM3 MYSM1 MYT1L NADK NALCN NANS NBEAL2 NBPF20 NCF4 NCKAP5 NCOR2 NDRG1 NDST1 NDUFS2 NDUFS8 NECTIN1 NECTIN4 NEDD9 NEFL NEFM NEIL1 NEK6 NENF NES NEURL1B NFAM1 NFATC1 NFE2L1 NFIA NFIB NFIC NFIX NFKBIE NFKBIL1 NFU1 NFYC NGEF NHERF1 NHLH2 NHSL1 NID1 NINJ2 NIT1 NKPD1 NKX2-1 NKX2-2 NKX2-3 NKX6-2 NME3 NOCT NOD1 NOS1 NOS1AP NOS2 NOSTRIN NOTUM NPAS2 NPAS3 NPHS1 NPLOC4 NPR3 NR2F2 NR2F6 NR6A1 NRG3 NRN1L NRROS NRXN1 NRXN3 NSUN7 NUAK1 NUB1 NUDT12 NUMA1 NUPR1 OCA2 ODF1 OGFOD3 OGG1 OLFM1 OLFM4 ONECUT2 ONECUT3 OPA3 OPCML OR4E2 OSBPL10 OSBPL5 OSGIN1 OSM OSTN OTOS OTX1 OXCT1 P2RX1 P2RY2 P2RY6 P3H1 P4HA2 P4HB PABPC4L PACSIN2 PAK4 PANX2 PAOX PAPOLA PAQR6 PARD6B PARP1 PARVA PARVB PASK PATZ1 PAX1 PAX2 PAX5 PAX9 PBX1 PBX4 PCARE PCDH8 PCDHA9 PCDHGA8 PCED1A PCK1 PCSK1 PDE10A PDE4D PDE6H PDGFRA PDHX PDLIM2 PDLIM3 PDXK PDZRN3 PEBP4 PENK PER1 PER2 PERP PFKFB3 PFKFB4 PFKP PGF PHACTR1 PHACTR4 PHC2 PHLDB1 PHOX2B PHYHIPL PI4KB PICK1 PIK3AP1 PIK3R2 PIP5K1C PITPNM2 PITRM1 PITX2 PITX3 PKIG PLA2G2D PLA2G4F PLAGL1 PLAT PLB1 PLCD4 PLCH1 PLEK PLEKHG5 PLEKHG6 PLEKHG7 PLEKHM2 PLK5 PLPP2 PLPP3 PLPPR4 PLXNB1 PLXNB2 PMEPA1 PMVK PNMA8B PNOC PNPLA2 PNPLA8 POU2F2 POU3F3 PPAT PPDPFL PPFIBP2 PPP1R18 PPP2R1B PPP2R2B PPP2R3A PPP2R5C PRAG1 PRAP1 PRCD PRDM1 PRDM16 PRDM4 PRDX2 PRELP PREX1 PRICKLE2 PRKCA PRKCI PRKN PRMT2IP PRMT8 PRORP PRPH PRR15L PRRC2B PRSS27 PRSS8 PSD2 PSD4 PSMB2 PSMB8 PSPH PSTPIP2 PTF1A PTGS1 PTH2 PTK7 PTN PTPN21 PTPN3 PTPN6 PTPN7 PTPRC PTPRF PTPRN PTPRN2 PTPRS PTPRU PTPRZ1 PTRHD1 PTTG1IP PUS7 PWWP2B PXDN PXK PXYLP1 PYGB PYROXD2 QARS1 RAB11FIP1 RAB11FIP3 RAB17 RAB25 RAB3GAP1 RAB6B RABGAP1L RAD51B RAD52 RALGDS RALGPS2 RANBP17 RAP1GAP RAP1GAP2 RAPGEF1 RAPGEF3 RARA RARB RASA3 RASGEF1C RASGRF1 RASIP1 RASL11B RASSF1 RB1 RBFOX1 RBPJL RBPMS RBPMS2 RCAN3 RCOR2 RCSD1 RECQL5 REEP6 RERE RET RFLNA RFTN1 RFX2 RFX4 RGMA RGS12 RGS3 RGS7 RHBDD1 RHBDL2 RHBG RHEB RHEX RHOF RHOU RILP RIN1 RIN2 RIOK2 RIPK4 RIPOR2 RMI2 RNF166 RNF180 RNF217 RNF220 RNF224 RNF31 RNF38 RNF39 ROBO3 RORC RPL29 RPL3 RPS6KA1 RPTOR RTF1 RTN4R RTP5 RUNX1 RUNX1T1 RUNX2 RUNX3 RXRA S100A16 S100B S1PR4 SACK1B SACK1E SAFB2 SALL3 SASH1 SAV1 SBNO2 SCARF1 SCD SCGN SCN1A SDF4 SEC14L1 SEC16A SEC16B SEC22C SECTM1 SEL1L2 SELPLG SEMA3F SEMA4B SEMA4D SEMA6A SEPHS1 SEPTIN10 SEPTIN9 SERTAD4 SESTD1 SETBP1 SFN SFRP1 SGCD SGSH SH2D5 SH3BP4 SH3PXD2A SH3PXD2B SH3RF2 SH3TC2 SHANK1 SHANK2 SHC4 SHH SIL1 SIPA1L1 SIPA1L3 SIT1 SKI SKOR1 SLC12A6 SLC12A7 SLC12A8 SLC13A3 SLC15A2 SLC15A4 SLC1A6 SLC20A2 SLC22A2 SLC22A5 SLC23A2 SLC24A2 SLC24A4 SLC25A10 SLC25A25 SLC25A37 SLC25A48 SLC25A51 SLC27A1 SLC27A3 SLC2A10 SLC2A4RG SLC2A9 SLC32A1 SLC35C1 SLC35D2 SLC35D4 SLC37A1 SLC37A3 SLC38A10 SLC38A9 SLC39A13 SLC39A2 SLC43A2 SLC43A3 SLC45A4 SLC47A2 SLC4A4 SLC5A2 SLC5A9 SLC67A1 SLC6A15 SLC6A3 SLC6A5 SLC7A14 SLC7A2 SLC9A4 SLCO3A1 SLCO4A1 SLIT1 SLIT3 SLITRK6 SLN SMAD3 SMAD6 SMAD7 SMARCD2 SMG6 SMIM15 SMIM17 SMOC1 SMOC2 SMURF1 SNCG SNED1 SNX1 SNX20 SNX8 SNX9 SORBS2 SORBS3 SORCS1 SORCS3 SORL1 SORT1 SOX1 SOX11 SOX2 SOX5 SOX6 SP140 SPACA7 SPATS1 SPC24 SPECC1L SPEG SPHKAP SPI1 SPIDR SPMAP2 SPMIP2 SPMIP3 SPN SPNS2 SPNS3 SPON2 SPOP SPTBN1 SPTBN4 SRARP SRCAP SRCIN1 SREBF1 SRGAP3 SSBP3 SSH3 SSPN SSTR3 SSTR5 ST6GAL1 ST7 ST8SIA4 STAC2 STAG1 STAMBP STARD13 STAT5A STIM1 STIP1 STK10 STK24 STK3 STOX2 STX2 SUFU SULT4A1 SVIL SYBU SYDE1 SYN2 SYN3 SYNDIG1 SYNE4 SYNJ2 SYNPO SYT12 SYT16 SYT17 SYT7 SYT8 SYTL3 TACC2 TAF4 TAF5L TAFA4 TAGAP TANGO2 TBC1D1 TBC1D10A TBC1D14 TBC1D16 TBC1D30 TBC1D4 TBC1D5 TBC1D7 TBCD TBKBP1 TBR1 TBX2 TBX3 TBX4 TBX5 TCEA2 TCERG1L TCF15 TCF25 TCF3 TCF4 TCF7L2 TCHP TCP11L2 TDO2 TEAD1 TECPR1 TEF TEKT3 TENM3 TENT4A TENT5C TEPSIN TEX29 TFAP2A TFAP2C TFF1 TFF3 TG TGM7 THBS2 TIFA TIFAB TIGD5 TK2 TKT TLL1 TLN2 TLR5 TLR9 TM4SF1 TM9SF2 TMC4 TMC6 TMCC1 TMED10 TMEM131L TMEM132B TMEM132C TMEM139 TMEM174 TMEM179 TMEM18 TMEM181 TMEM209 TMEM229B TMEM278 TMEM33 TMEM63A TMEM80 TMIGD1 TMPRSS2 TMPRSS7 TNF TNFRSF13B TNFRSF1A TNFRSF1B TNIP3 TNK1 TNK2 TNRC6C TOLLIP TOX2 TP73 TPCN1 TPCN2 TPH1 TPM4 TPPP TPPP3 TPRG1 TRAF1 TRAF3IP2 TRAF7 TRAK1 TRAM1L1 TRAM2 TRAPPC9 TRERF1 TRHDE TRIB1 TRIB2 TRIL TRIM29 TRIM62 TRIM67 TRIM71 TRIOBP TRPC6 TRPM2 TRPS1 TRPV4 TRPV6 TSC2 TSC22D2 TSKU TSPAN14 TSPAN16 TSPAN17 TSPAN18 TSPAN9 TSPEAR TTBK1 TTC34 TTC39C TTC7A TTC7B TTLL10 TTN TTYH3 TUBA1C UACA UBAC2 UBAP1L UBASH3B UBE2E1 UBXN11 UBXN6 UBXN7 UCN3 UNC80 UNCX UPP1 USH1C USH2A USP12 USP36 USP43 USP54 USP7 VAMP5 VARS1 VAV2 VGLL4 VN1R1 VOPP1 VPS13D VPS37B VRK1 VSTM2A VSTM2B VWA8 WDFY3 WDFY4 WDR11 WDR82 WDR86 WDR91 WIPI1 WIZ WNK2 WNT11 WNT2 WNT5B WNT6 WNT7B WT1 WWOX WWP2 WWTR1 XPR1 XRCC3 YIF1B YWHAQ ZBTB24 ZBTB34 ZBTB38 ZBTB4 ZBTB46 ZBTB47 ZBTB7C ZC3H12D ZC3H4 ZDHHC1 ZDHHC7 ZEB1 ZFAT ZFHX3 ZFP42 ZFP62 ZFR2 ZFYVE21 ZHX2 ZIC1 ZIC4 ZMIZ1 ZMYND8 ZNF135 ZNF219 ZNF22 ZNF282 ZNF296 ZNF366 ZNF385A ZNF454 ZNF462 ZNF471 ZNF530 ZNF536 ZNF560 ZNF577 ZNF618 ZNF621 ZNF629 ZNF648 ZNF664-RFLNA ZNF667 ZNF704 ZNF732 ZNF750 ZNF787 ZNF790 ZNF862 ZNRF1 ZNRF3 ZPLD1 ZSCAN1 ZSCAN18 ZZEF1
